Paper: PMC5383522
Source: Rummagene, which extracts columns of genes from supplementary tables. Genes are given as human symbols even where the study used another organism, and not in the table's order.

Column: onc2016340x2.xlsx-Table_S2-Table_S2_Genes_with_decreased_expression
Caption: Click here for additional data file
Genes (982): AADAC AADAT AASS ABAT ABCA6 ABCA8 ABCG5 ABHD5 ABHD6 ACAA2 ACACB ACADL ACADS ACADSB ACAT1 ACLY ACMSD ACOT1 ACOT13 ACOT2 ACOT6 ACOT7 ACSL5 ACSM3 ACTA1 ACTA2 ADA ADAMTS4 ADAMTS8 ADAMTSL3 ADAR ADCY1 ADCY7 ADGRG7 ADGRL2 ADH4 ADORA2A ADORA3 ADRA1A ADRA1B ADRM1 ADSS1 AGPAT2 AGPAT3 AGXT AIG1 AJAP1 AKAP8L AKR1E2 AKT1 ALAD ALB ALDH2 ALDH4A1 ALDH6A1 ALDH9A1 ALDOB ALG14 ALLC ALOX12 ALPK2 AMBP ANGPTL3 ANKRD23 ANXA10 AP3B2 AP5B1 APCS APOB APOF APOH APOM AQP3 ARFGAP2 ARHGAP11A ARHGAP39 ARHGEF18 ARL11 ARL6IP1 ARRDC2 ARSD ARVCF ASCC1 ASGR1 ASPG ASS1 ATAD3A ATCAY ATF4 ATOH8 ATP2B2 ATP5F1E ATP5MC1 ATXN2L AZGP1 B3GALT1 B3GNT9 B4GALT1 BCHE BCL2L13 BDH1 BEND4 BHLHE23 BHLHE41 BICDL1 BKGD BLM BLOC1S6 BMP10 BMP7 BNIP2 BORCS6 BPHL BRD3 C12orf57 C15orf62 C19orf47 C1QL3 C1R C1RL C1orf115 C1orf216 C1orf74 C2 C3 C4orf46 C5 C5orf34 C6 C8A C8B C8orf33 C9 CA2 CA5B CA9 CAMKK2 CAPN3 CARMIL2 CARNS1 CASS4 CAT CBLN3 CBR1 CBS CCDC17 CCDC198 CCDC25 CCDC61 CCDC88B CCL16 CCL18 CD163 CD276 CD300LB CD300LG CD52 CD58 CDA CDC42EP1 CDC6 CDCP2 CDRT4 CEBPB CELF1 CES4A CFAP92 CFI CHAD CHAF1B CHST2 CIDEB CLCN4 CLDN1 CLDN12 CLDN14 CLDN9 CLU CLYBL CMPK2 CNDP1 CNP COA1 COA7 COG4 COLEC10 COLEC11 COMMD4 COMT COX4I2 CP CPB2 CPEB2 CPS1 CPT2 CRACR2B CRADD CREB3L1 CRIP2 CRYAA CRYBG2 CSGALNACT1 CSNK1E CTBP1 CUL2 CYB5R1 CYB5R3 CYC1 CYP1A2 CYP26A1 CYP26C1 CYP2A13 CYP2A6 CYP2A7 CYP2C18 CYP2C19 CYP2D7 CYP39A1 CYP4A11 CYP4A22 CYP4F2 CYP4F22 CYP4V2 CYP8B1 DAB2IP DAPK3 DCAF11 DCANP1 DCUN1D2 DDX27 DENND4B DGAT2 DGCR6L DHRS1 DHTKD1 DIO1 DLC1 DLEU7 DLX4 DMAP1 DMD DMGDH DMRTA2 DNASE1L3 DNER DNMT3A DOCK3 DOK7 DPH7 DPYSL4 DST DTL DUS1L DUSP16 DYNLT4 E2F1 EBLN2 ECE1 ECHDC2 EDEM1 EEF1D EFCC1 EIF3A ELFN1 ELN ELOVL6 EN1 ENHO ENTREP2 EPB41L4B EPC2 EPHA2 EPHX1 EPN2 EPS15L1 ERBB2 ERRFI1 ESRP2 ETFDH ETV3 EXOSC2 EXPH5 F11 F2 F9 FAAP20 FAM117B FAM131C FAM151A FAM193A FAM220A FAM222A FAM229A FANCD2 FASN FAXDC2 FBLL1 FBP1 FBRS FBXO41 FES FETUB FGA FGB FGD4 FGFR2 FGFR3 FGFR4 FGG FLCN FLNB FLVCR1 FMO3 FMO5 FNIP2 FOSB FOXC1 FOXD2 FOXF1 FREM2 FSCN3 FST FUCA1 FXYD1 FZD5 G6PC3 GABARAPL1 GABPA GALR3 GARNL3 GASK1A GATA2 GATD3 GBA3 GBE1 GCH1 GCKR GCNT2 GCNT4 GDPD5 GET4 GFOD1 GGACT GGCX GGN GINS1 GIPC2 GKAP1 GLCE GLDC GLT1D1 GNA11 GNAS GNE GNG5 GPBP1L1 GPER1 GPLD1 GPR146 GPR180 GPR25 GPT GRAMD1A GRB14 GREM2 GRHPR GSE1 GSPT2 GUCY2D GYS2 GZF1 H1-3 H1-5 H2AC11 H2AC12 H2AC13 H2AC16 H2AC17 H2BC11 H2BC12 H2BC13 H2BC14 H2BC17 H2BC18 H2BC21 H3C13 H3C2 H3C3 H3C4 H3C7 H4C1 H4C13 H4C16 H4C8 H4C9 HAO1 HAO2 HAUS3 HDAC1 HDHD3 HEBP2 HECTD1 HFE HGD HGFAC HIC1 HIF1AN HINFP HLA-B HLA-DMA HLA-G HLF HLX HMGCS2 HMX2 HMX3 HOMER2 HOXA2 HP HPR HPX HR HRG HSD11B1 HSD17B12 HSD17B13 HSD17B6 HSD17B7 HSPG2 ICOS IDO1 IER3 IFFO1 IFI30 IFITM10 IFNAR1 IGF1 IGF2 IGFALS IGFN1 IL13RA1 IL17RE IL1R1 IL40 ILRUN INF2 INHBC INTS10 IRF7 IRX5 ITIH1 ITIH2 ITIH4 ITPRIP JADE2 JAG2 JMJD6 JRK KANK2 KBTBD11 KCNF1 KCNK7 KCNN2 KCP KDELR3 KIAA1671 KIF12 KIF4A KLF9 KLKB1 KMO KMT2B KNG1 KYNU L3MBTL4 LARP1B LBX1 LCAT LCP1 LEF1 LEMD2 LGALS12 LGALS2 LGI3 LIME1 LIMS2 LIN7B LIPC LMAN1 LNX2 LOC728392 LOC728743 LONP2 LONRF1 LPIN2 LRFN4 LRP6 LRRC3B LRRC75A LSM1 LSM5 LSMEM2 LSR LURAP1 LURAP1L LYPLA2 LYSMD4 LYVE1 MAB21L4 MACF1 MACO1 MADD MAN1A1 MAN1C1 MAP2K1 MAP2K7 MAP6D1 MAPK12 MARK4 MASP1 MASP2 MBL2 MBP MDN1 MEF2A MESP2 METRN MEX3B MFAP3L MGAT5 MGLL MGST1 MIB2 MICALL2 MICB MINDY4 MLXIP MLXIPL MN1 MOCS1 MOGAT1 MON2 MPPED1 MPPED2 MPRIP MRC1 MROH6 MRPL23 MRPL37 MRPS31 MTG2 MTMR3 MTUS1 MTUS2 MYO15A MYO1E MYO7A NAA25 NAA60 NADK NCLN NCOA5 NDST1 NECTIN3 NEK10 NENF NEU4 NF1 NFE2L3 NFIC NHERF4 NHSL1 NIM1K NIPAL1 NIT2 NOD1 NOP56 NR1D1 NR3C2 NR4A1 NR4A2 NRARP NRBP2 NRG1 NRN1L NSD1 NSMF NSUN4 NSUN6 NTMT1 NTN4 NUDT16L1 NUMBL NUP42 NUP93 OAT OLIG3 OSBPL2 OSR2 OTUB2 OXER1 P2RY10 PACSIN1 PACSIN2 PAIP2B PAK4 PAPPA2 PARD6A PARS2 PARVA PAX5 PAX6 PBLD PCBP4 PCDH8 PCDHAC1 PCSK6 PCSK9 PDCL PDE3B PDE4A PDE5A PDIA5 PDLIM2 PDZD8 PEF1 PEMT PEPD PER3 PERP PEX10 PEX19 PFAS PFKP PGBD3 PHETA1 PHF2 PHGDH PHLDA2 PIAS4 PIGQ PIGR PIGV PIM2 PIM3 PINX1 PIP4P2 PITPNA PITX1 PLA2G12B PLA2G2D PLAC8L1 PLCB3 PLCD1 PLCL1 PLCXD2 PLD4 PLEC PLG PLGLB2 PLIN4 PLPBP PLPP3 PLPPR4 PLXND1 PMVK PNMT POGLUT3 POLR1E POM121 PON3 POU3F3 PPARA PPP1CC PPP1R37 PPP2CB PRDM8 PRDX1 PRDX4 PRH2 PRKAG2 PROS1 PRPF19 PRR12 PRRG4 PRRT3 PSD3 PSMB2 PSMB7 PSMB8 PSMB9 PSMF1 PSRC1 PTGR3 PTK2B PTP4A1 PTPRA PXK PXMP2 PZP RAB11FIP1 RAB11FIP4 RAB33B RAC3 RAET1L RALGAPA2 RAPGEF4 RAPGEFL1 RAPH1 RASGEF1A RASGEF1B RBCK1 RBMS1 RCC2 RCOR1 RDH11 REG4 REM2 RETREG1 REV1 REXO1 RFC2 RFNG RGL2 RGS12 RHOB RILP RNF125 RNF128 RNF152 RNF213 ROGDI RORC RPLP2 RPRD1B RPS19BP1 RPS21 RRAS2 RRN3 RTL5 RTN4RL1 RUFY4 RWDD2B RXRA S1PR3 SAA4 SACK1G SAFB SAMD10 SAMD4A SAP18 SAP25 SARAF SARDH SAXO4 SCARA3 SCN9A SCPEP1 SDR39U1 SEC63 SELENOO SELENOW SEMA3B SEPTIN4 SEPTIN9 SERINC1 SERPINA6 SERPINE1 SERPINF1 SERPINH1 SGPP2 SH3BP1 SH3BP2 SH3PXD2B SH3TC1 SHD SHMT1 SHROOM1 SIK2 SIX3 SKOR1 SKP2 SLAMF7 SLAMF8 SLC16A2 SLC19A1 SLC19A3 SLC1A1 SLC1A3 SLC1A4 SLC22A1 SLC22A11 SLC25A22 SLC25A47 SLC27A2 SLC27A5 SLC28A1 SLC29A1 SLC2A4RG SLC2A5 SLC31A1 SLC35D1 SLC35E1 SLC38A10 SLC39A13 SLC39A14 SLC44A1 SLC47A1 SLC6A11 SLC6A2 SLC6A9 SLC7A2 SLC9B2 SLCO4C1 SMARCA2 SMCR8 SMIM1 SMIM14 SMIM5 SMNDC1 SMYD5 SNAPC4 SNN SOCS3 SOCS7 SORBS2 SORL1 SP140 SPATA18 SPATA20 SPATS2 SPDYA SPHK2 SPIN2A SPRY2 SPTBN1 SQSTM1 SRD5A2 SRL SS18L1 SSR4 STAB1 STAB2 STARD3 STARD8 STEAP3 STIP1 STK10 STK39 STRN3 STX5 STYX SYNE3 SYNE4 SYNGR3 SYT6 SYT9 TAGLN3 TAP2 TAPT1 TARBP1 TAS1R3 TAT TBC1D2 TBX2 TBX4 TCAP TCERG1 TCF3 TCF4 TCF7 TCIM TEF TESC TF TGM2 THAP3 THBS4 THRSP TIGIT TJP2 TJP3 TLE5 TLX3 TM4SF20 TM7SF3 TMEM167A TMEM201 TMEM25 TMEM45A TMEM45B TMEM88 TMIE TMOD3 TMTC2 TMTC4 TNFAIP2 TNFRSF6B TNPO2 TNS1 TOM1 TOX TPSD1 TPST1 TPST2 TRABD TRAF2 TREX1 TRIM31 TRIM65 TRIOBP TRMT10A TRPC3 TSEN54 TSPAN13 TSPAN33 TSPAN4 TSPAN6 TSSC4 TSSK3 TSSK6 TTC17 TTC36 TTC9 TTF2 TTR TUBB6 TUBE1 TXNDC5 UBALD1 UBD UBE2R2 UBE2T UBR3 UGT2B15 UGT2B17 UGT2B7 UMOD UNC13D UNC93A UPB1 USP13 USP16 USP35 USP46 VANGL1 VIL1 VMA21 VMAC VNN1 WASF3 WBP1L WDR33 WDR72 WDR81 WIZ WTAP WTIP YBX2 YIF1A ZBTB9 ZC3H12D ZC3H14 ZC3H18 ZCCHC17 ZCCHC24 ZDHHC8 ZFP41 ZFTRAF1 ZFYVE21 ZFYVE28 ZMYM1 ZNF14 ZNF217 ZNF232 ZNF395 ZNF407 ZNF575 ZNF589 ZNF764 ZNF775 ZRANB1

Column: onc2016340x2.xlsx-Table_S3-Table_S3_Genes_with_increased_expression
Caption: Click here for additional data file
Genes (175): ACLY ACSL5 ADA AKR1E2 ARHGAP11A ARHGAP39 ARHGEF18 ARRDC2 ATCAY BHLHE41 BICDL1 BLM BORCS6 C1orf216 C1orf74 C4orf46 C5orf34 C8orf33 CA5B CCL18 CD300LB CD52 CDC6 CHAF1B CMPK2 COA1 COG4 COMMD4 COX4I2 CUL2 CYB5R1 DCANP1 DDX27 DTL E2F1 EEF1D ETV3 FAM117B FAM220A FANCD2 FBXO41 FLVCR1 GCNT4 GINS1 H1-3 H1-5 H2AC11 H2AC12 H2AC13 H2AC16 H2AC17 H2BC11 H2BC12 H2BC13 H2BC14 H2BC17 H2BC18 H2BC21 H3C13 H3C2 H3C3 H3C4 H3C7 H4C1 H4C13 H4C16 H4C8 H4C9 HDAC1 HFE HIF1AN HLA-B HLA-DMA HLA-G HOXA2 ICOS IDO1 IFI30 IGFN1 JADE2 JRK KIF4A LEF1 LIN7B LOC728392 LOC728743 LRFN4 LYSMD4 MADD MICB MINDY4 NAA60 NCOA5 NFE2L3 NOP56 NRN1L NSD1 NUP42 NUP93 OTUB2 P2RY10 PAPPA2 PARS2 PDCL PDE5A PFAS PHLDA2 PIGR PIM2 PIP4P2 PLA2G2D PLAC8L1 PLCB3 PLCL1 PLD4 PRR12 PSMB8 PSMB9 PXK RAB11FIP1 RAB11FIP4 RAPGEF4 RASGEF1A RCC2 REM2 RNF213 RPLP2 SCPEP1 SGPP2 SH3PXD2B SLAMF7 SLAMF8 SLC1A3 SLC22A11 SLC2A5 SMYD5 SOCS7 SP140 SPATS2 SPIN2A SRL STIP1 STK10 STK39 TAP2 TARBP1 TCERG1 TCF3 TCF4 TCF7 TIGIT TM4SF20 TMEM201 TMEM45B TMTC2 TNPO2 TOX TPSD1 TRAF2 TRIM31 TRMT10A TSEN54 TTC9 TTF2 UBD UBE2T USP46 ZC3H12D ZCCHC17 ZFP41 ZNF14 ZNF232 ZNF575 ZNF589 ZNF775

Column: onc2016340x2.xlsx-Table_S4-Table_S4_Genes_with_increased_DNA_methylation_at_H3K4me1_within_5_kb_of_gene_TSS
Caption: Click here for additional data file
Genes (539): ABAT ABCG5 ACAA2 ACOT1 ACOT13 ACOT2 ACOT6 ACOT7 ACTA1 ACTA2 ADAMTS4 ADAMTS8 ADAR ADCY7 ADORA2A ADRM1 ADSS1 AGPAT2 AGPAT3 AJAP1 AKAP8L AKT1 ALAD ALDH4A1 ALOX12 ANGPTL3 ANKRD23 AP3B2 AP5B1 ARFGAP2 ARL11 ARL6IP1 ARVCF ASCC1 ASGR1 ASS1 ATAD3A ATF4 ATOH8 ATP2B2 ATP5F1E ATP5MC1 ATXN2L B3GALT1 B3GNT9 BCL2L13 BDH1 BEND4 BHLHE23 BLOC1S6 BMP7 BPHL BRD3 C12orf57 C15orf62 C19orf47 C1QL3 C1RL C2 CA9 CAMKK2 CAPN3 CARMIL2 CARNS1 CASS4 CBLN3 CBR1 CBS CCDC17 CCDC61 CCDC88B CD276 CD300LG CD58 CDC42EP1 CDCP2 CDRT4 CEBPB CELF1 CFAP92 CHAD CHST2 CLCN4 CLDN12 CLDN14 CLDN9 CLU CLYBL CNP COA7 COLEC11 COMT CPEB2 CRACR2B CRADD CREB3L1 CRIP2 CRYAA CRYBG2 CSGALNACT1 CSNK1E CTBP1 CYB5R3 CYC1 CYP26A1 CYP26C1 CYP2A7 CYP2D7 CYP4A11 CYP4F22 DAB2IP DAPK3 DCAF11 DCUN1D2 DENND4B DGCR6L DHRS1 DHTKD1 DIO1 DLC1 DLEU7 DLX4 DMAP1 DMD DMRTA2 DNER DNMT3A DOCK3 DOK7 DPH7 DPYSL4 DUS1L DYNLT4 EBLN2 ECE1 ECHDC2 EFCC1 EIF3A ELFN1 ELN ELOVL6 EN1 ENHO ENTREP2 EPC2 EPHA2 EPHX1 EPN2 EPS15L1 ERBB2 ESRP2 EXOSC2 FAAP20 FAM131C FAM151A FAM193A FAM222A FAM229A FASN FBLL1 FBP1 FBRS FBXO41 FES FETUB FGFR2 FGFR3 FGFR4 FLCN FLNB FMO5 FOSB FOXC1 FOXD2 FOXF1 FSCN3 FST G6PC3 GABPA GALR3 GARNL3 GATA2 GATD3 GBE1 GCNT2 GDPD5 GET4 GFOD1 GGACT GGN GNA11 GNAS GNG5 GPBP1L1 GPER1 GPR146 GPR180 GPR25 GPT GRAMD1A GRHPR GSE1 GUCY2D GZF1 HAUS3 HDHD3 HGFAC HIC1 HINFP HLX HMX2 HMX3 HOMER2 HR HSD17B7 HSPG2 IER3 IFFO1 IFITM10 IGF1 IGF2 IGFALS IL17RE IL1R1 IL40 ILRUN INF2 IRF7 IRX5 ITIH4 ITPRIP JAG2 JMJD6 KANK2 KCNF1 KCNK7 KCP KDELR3 KIF12 KMT2B LBX1 LCAT LCP1 LEMD2 LGALS12 LGALS2 LGI3 LIME1 LIMS2 LRP6 LRRC3B LRRC75A LSM1 LSM5 LSMEM2 LSR LURAP1 LYPLA2 MAB21L4 MAP2K7 MAP6D1 MAPK12 MARK4 MBP MEF2A MESP2 METRN MEX3B MGAT5 MGST1 MIB2 MICALL2 MICB MLXIP MLXIPL MN1 MOCS1 MPPED2 MPRIP MROH6 MRPL23 MRPL37 MRPS31 MTG2 MTMR3 MYO15A MYO7A NAA25 NADK NCLN NDST1 NECTIN3 NENF NEU4 NFIC NHERF4 NHSL1 NIM1K NIT2 NOD1 NR1D1 NR4A1 NR4A2 NRARP NRBP2 NRN1L NSMF NSUN4 NTMT1 NUDT16L1 NUMBL OAT OLIG3 OSBPL2 OSR2 PACSIN1 PACSIN2 PAK4 PARD6A PAX5 PAX6 PCBP4 PCDH8 PCDHAC1 PCSK6 PCSK9 PDE4A PDIA5 PDLIM2 PEF1 PEPD PER3 PEX10 PEX19 PFKP PGBD3 PHETA1 PHF2 PHGDH PIAS4 PIGQ PIGV PIM3 PINX1 PITPNA PITX1 PLA2G12B PLCD1 PLCXD2 PLEC PLIN4 PLPPR4 PLXND1 PMVK PNMT POGLUT3 POM121 POU3F3 PPARA PPP1CC PPP1R37 PRDM8 PRDX1 PRH2 PRKAG2 PRPF19 PRRT3 PSD3 PSMB2 PSMB7 PSMF1 PSRC1 PTK2B PTPRA RAC3 RAET1L RAPGEFL1 RBCK1 RCOR1 RDH11 REG4 REV1 REXO1 RFC2 RFNG RGL2 RGS12 RILP ROGDI RORC RPRD1B RPS19BP1 RPS21 RRAS2 RTL5 RTN4RL1 RUFY4 RXRA S1PR3 SACK1G SAFB SAMD10 SAMD4A SAP18 SAP25 SARDH SAXO4 SCARA3 SDR39U1 SEC63 SELENOO SELENOW SEMA3B SEPTIN4 SEPTIN9 SERPINH1 SH3BP1 SH3BP2 SH3TC1 SHD SHROOM1 SIX3 SKOR1 SKP2 SLAMF8 SLC19A1 SLC1A4 SLC22A1 SLC25A22 SLC25A47 SLC27A2 SLC29A1 SLC2A4RG SLC35E1 SLC38A10 SLC39A13 SLC39A14 SLC44A1 SLC47A1 SLC6A11 SLC6A2 SLC6A9 SMARCA2 SMCR8 SMIM1 SMIM5 SMNDC1 SNAPC4 SNN SOCS3 SORBS2 SPATA20 SPDYA SPHK2 SPTBN1 SQSTM1 SS18L1 SSR4 STAB1 STARD3 STARD8 STX5 STYX SYNE3 SYNE4 SYNGR3 SYT6 TAGLN3 TAPT1 TAS1R3 TBC1D2 TBX2 TBX4 TCAP TEF TESC TGM2 THAP3 THBS4 THRSP TJP2 TJP3 TLE5 TLX3 TMEM167A TMEM25 TMEM88 TMIE TMOD3 TMTC4 TNFAIP2 TNFRSF6B TNS1 TOM1 TPST2 TRABD TREX1 TRIM65 TRIOBP TRPC3 TSPAN33 TSPAN4 TSSC4 TSSK3 TSSK6 TTC36 TUBB6 TXNDC5 UBALD1 UBE2R2 UMOD UNC13D UNC93A UPB1 USP16 USP35 VANGL1 VMA21 VMAC WDR33 WDR81 WIZ WTAP WTIP YBX2 YIF1A ZBTB9 ZC3H14 ZC3H18 ZCCHC24 ZDHHC8 ZFTRAF1 ZFYVE21 ZFYVE28 ZMYM1 ZNF217 ZNF395 ZNF764 ZRANB1
